Paper: PMC10961834
Gene lists read by software from the paper's tables and supplementary files (Rummagene). Names were converted to human gene symbols, whatever the organism studied; row order is not kept.

Column: jp3c05235_si_002.pdf-8-Unnamed_0
Genes (5): TBX1 MMP12 TBXT DCX GC
